Paper: PMC5003005
Gene lists read by software from the paper's tables and supplementary files (Rummagene). Names were converted to human gene symbols, whatever the organism studied; row order is not kept.

Column: biores.2016.0027.nxml--Gene_symbol
Caption: Immunofluorescence staining was performed with antibodies listed in **Table 3**  Antibodies Used for Immunofluorescence StainingAFPALBCK18CK19CYP1A2CYP2B6HNF4AMKI67MRP2OCT3SSEA4TJP1
Genes (13): AFP, ALB, CYP1A2, CYP2B6, CYP2C9, CYP3A4, GAPDH, GATA2, NANOG, NEFL, POU5F1, SOX17, SOX7

Column: biores.2016.0027.nxml--Protein_symbol
Caption: Immunofluorescence staining was performed with antibodies listed in **Table 3**  Antibodies Used for Immunofluorescence StainingAFPALBCK18CK19CYP1A2CYP2B6HNF4AMKI67MRP2OCT3SSEA4TJP1
Genes (8): AFP, ALB, CYP1A2, CYP2B6, HNF4A, KRT19, MKI67, TJP1
